Source: Rummagene, which extracts columns of genes from supplementary tables. Genes are given as human symbols even where the study used another organism, and not in the table's order.

Genes (5): S1PR2, S1PR3, S1PR4, S1PR1, S1PR5
Column: fonc-15-1604227.nxml-Table_1-Receptor_subtype

Paper: PMC12350363
